Paper: PMC11899959
Gene lists read by software from the paper's tables and supplementary files (Rummagene). Names were converted to human gene symbols, whatever the organism studied; row order is not kept.

Column: ijms-26-02283.nxml-Table_2-Gene_Name; ijms-26-02283.nxml-Table_3-Gene_Name
Genes (7): MTOR, STAT3, NFKB1, PIK3CA, HSP90AA1, HSP90AB1, HIF1A
